Gene lists read by software from the paper's tables and supplementary files (Rummagene). Names were converted to human gene symbols, whatever the organism studied; row order is not kept.

Genes (5): GAPDH BAX GFAP USH2A HSPA1A
Column: ADVS-12-2417363-s001.docx-8-Gene

Paper: PMC12165039
